Source: Rummagene, which extracts columns of genes from supplementary tables. Genes are given as human symbols even where the study used another organism, and not in the table's order.

Genes (17): CCR5 CCR7 CD14 CD163 CD19 CD33 CD38 CD4 CD69 CD80 CD86 CD8A FCGR3B IL3RA ITGAE NCAM1 PTPRC
Column: v1.xml-Table_1-Marker

Paper: PMC13752797
